Source: Rummagene, which extracts columns of genes from supplementary tables. Genes are given as human symbols even where the study used another organism, and not in the table's order.

Genes (130): ETHE1, NPC2, BCKDHA, ACAT1, GALE, GBA1, RAG2, NAGS, MMACHC, MCCC2, MMAB, HBB, BCKDHB, DBT, GJB2, CBS, G6PC1, VDR, RB1, G6PD, PYGL, IL7R, LMBRD1, FAH, IL2RG, F9, OAT, ETFDH, CYBB, PMM2, TAT, JAK3, ABCD1, ABCG5, MCCC1, CPT1A, TSHR, HLCS, DUOXA2, UGT1A1, SLC25A13, GH1, HPD, MTRR, ACADM, HMGCS2, BTK, ADA, GCDH, HSD3B7, SMN1, FOXP3, MMUT, ALDOB, NPC1, ASS1, ATP7B, PCCA, GALT, WT1, ARG1, GALNS, PCBD1, SPR, QDPR, HMGCL, ETFB, DUOX2, DPYD, ACAD8, ABCG8, GAA, GJB3, PCCB, MTHFR, NAGLU, SLC26A4, AUH, GLDC, GALC, IDUA, AGL, SLC25A20, CPS1, GCH1, ACADVL, ETFA, HADHA, TG, ASL, TSHB, GLA, PHEX, CPT2, THRB, THRA, BTD, HADHB, ACADS, IVD, CYP27B1, BCL11B, GHRHR, MMAA, WAS, MMADHC, IDS, HADH, HCFC1, NUDT15, SLC25A15, RAG1, OTC, PAX8, PTS, ABCD4, MAT1A, MT-ND5, TPO, DLD, MLYCD, PAH, SMPD1, TPMT, GALK1, SLC37A4, ABCB11, ATP8B1, SLC22A5, MTR
Column: 13023_2022_2231_MOESM2_ESM.xlsx-InputVariantsForDesign-Unnamed_1
Caption: Committee on Heritable Disorders in Newborns and Children and the Wilson and Jungner criteria [**2**]  Additional file 2: Table S2

Genes (8): ACADVL, SLC22A5, TAT, DUOX2, BCKDHA, PAH, OTC, ACADS
Column: 13023_2022_2231_MOESM1_ESM.docx-1-Gene
Caption: and genetic diseases with high incidences and severe impact on children’s health (Additional file **1**)  Additional file 1: Table S1, S3, S4, S5, S6, S7, Figure S1, S2

Genes (10): PAH, GJB2, MMUT, DUOX2, ACADS, HBB, SLC26A4, ATP7B, ACADVL, ASS1
Column: 13023_2022_2231_MOESM1_ESM.docx-4-SLC22A5
Caption: and genetic diseases with high incidences and severe impact on children’s health (Additional file **1**)  Additional file 1: Table S1, S3, S4, S5, S6, S7, Figure S1, S2

Genes (10): CPT2, GJB3, MCCC1, SLC25A13, MMACHC, ETFDH, ABCG5, G6PC1, PTS, ACADM
Column: 13023_2022_2231_MOESM1_ESM.docx-4-DUOXA2
Caption: and genetic diseases with high incidences and severe impact on children’s health (Additional file **1**)  Additional file 1: Table S1, S3, S4, S5, S6, S7, Figure S1, S2

Genes (10): CYP27B1, GBA1, DPYD, GALE, SLC25A20, PMM2, GAA, GALC, BCKDHB, BCKDHA
Column: 13023_2022_2231_MOESM1_ESM.docx-4-MAT1A
Caption: and genetic diseases with high incidences and severe impact on children’s health (Additional file **1**)  Additional file 1: Table S1, S3, S4, S5, S6, S7, Figure S1, S2

Genes (10): MTR, GALT, SMPD1, BTD, ARG1, ADA, GCDH, ALDOB, SLC25A15, TPO
Column: 13023_2022_2231_MOESM1_ESM.docx-4-ACAT1
Caption: and genetic diseases with high incidences and severe impact on children’s health (Additional file **1**)  Additional file 1: Table S1, S3, S4, S5, S6, S7, Figure S1, S2

Genes (10): PYGL, PCCB, TG, HLCS, ABCD4, ASL, MTHFR, CBS, IL7R, NPC2
Column: 13023_2022_2231_MOESM1_ESM.docx-4-RMRP
Caption: and genetic diseases with high incidences and severe impact on children’s health (Additional file **1**)  Additional file 1: Table S1, S3, S4, S5, S6, S7, Figure S1, S2

Genes (10): HPD, GCH1, QDPR, SLC37A4, MLYCD, HADHB, MMAA, ETFA, HMGCS2, RAG1
Column: 13023_2022_2231_MOESM1_ESM.docx-4-AGL
Caption: and genetic diseases with high incidences and severe impact on children’s health (Additional file **1**)  Additional file 1: Table S1, S3, S4, S5, S6, S7, Figure S1, S2

Genes (9): LMBRD1, UGT1A1, PCBD1, OAT, NAGS, MMAB, NAGLU, IDUA, TSHR
Column: 13023_2022_2231_MOESM1_ESM.docx-4-NPC1
Caption: and genetic diseases with high incidences and severe impact on children’s health (Additional file **1**)  Additional file 1: Table S1, S3, S4, S5, S6, S7, Figure S1, S2

Genes (5): MTHFR, MTR, TG, CPT2, GBA1
Column: 13023_2022_2231_MOESM1_ESM.docx-5-Gene
Caption: and genetic diseases with high incidences and severe impact on children’s health (Additional file **1**)  Additional file 1: Table S1, S3, S4, S5, S6, S7, Figure S1, S2

Paper: PMC8862216
